Paper: PMC3759272
Source: Rummagene, which extracts columns of genes from supplementary tables. Genes are given as human symbols even where the study used another organism, and not in the table's order.

Column: TSWJ2013-618649.pdf-1-Unnamed_4; TSWJ2013-618649.nxml--Feature
Caption: real-time emotion recognition. The list of the EEG-based emotion recognition researches is shown in **Table 1**  EEG-based emotion recognition researchesPSDASMCSPstatistical featuresSOMHOSFDEntropyPSD and ASMHOCASP
Genes (6): DNAJC5 ELP1 GRHL3 PSD SMPD1 TBX5
